Paper: PMC7121975
Gene lists read by software from the paper's tables and supplementary files (Rummagene). Names were converted to human gene symbols, whatever the organism studied; row order is not kept.

Column: 978-1-4939-1311-4_Chapter_10.nxml--Gene_ID
Caption: function of KC, i.e. complement and Fc receptors, scavenger receptors and C-type lectins (Table **10.1**)  Kupffer cell phenotype: an overviewaSee belowEmr1VSIG4CR1ITGAMITGAXFCGR1AFCGR2BFCGR3A/BFcgr4FCARFCER2FCRNMSR1Not expressed by KC in steady state; strongly induced in KC upon infection or LPS exposure; not described in ratSCARB1Major R for modified LDL in rat and mouse KC; not detectable by IHC on human KC in steady stateCD68CXCL16CD14CD163MRC1CLEC7AASGR1, -2CD209CLEC4FCLEC4G
Genes (20): CD14, CD163, CD209, CD68, CLEC4F, CLEC4G, CLEC7A, CR1, CXCL16, FCAR, FCER2, FCGR1A, FCGR2B, FCGRT, ITGAM, ITGAX, MRC1, MSR1, SCARB1, VSIG4
